Paper: PMC4466632 (part 2 of 2)
Gene lists read by software from the paper's tables and supplementary files (Rummagene). Names were converted to human gene symbols, whatever the organism studied; row order is not kept.

Column: oncotarget-06-6535-s003.xls-specific-globozoospermia-A1CF
Caption: gene pools (Figure 3B). The total and specific 5hmC-containing gene lists are shown in **Supplementary Table S2**
Genes (857): SYDE2, RPL27A, GPATCH11, ST8SIA4, DLL3, DHRS2, PKP3, ZNF555, F2RL3, EFTUD2, EHMT2, VSTM1, VENTX, UBIAD1, ZNF442, LZTS1, NUDT11, ST8SIA6, APOBEC3A, P2RX6, CT45A5, SLC68A1, DNAJC28, IRX4, SGTA, IL15, LMF2, ZNF554, MYCBP, USP38, TM7SF2, FEM1A, CLDN6, RSBN1L, TNPO1, MLLT6, CENATAC, YBX2, C1orf210, DPEP1, USP2, SARM1, ANGPTL5, CT45A6, SLC17A9, POLR2E, SH2B3, WASF1, RRP1B, TMEM109, MKNK2, SLC39A13, USP39, TGFBR2, PAPPA, POP7, FBXL3, SP6, BASP1, MAP9, ZDHHC7, PRC1, TAF13, SLC16A13, SPOUT1, KCNJ5, ALDOB, SLC35E2B, TMEM278, AQP12A, VGLL3, ENTREP3, EFCAB3, ORMDL3, FSCN1, ZNF226, ABCC10, TUBA4A, RHOG, AZGP1, CNBP, MRPL48, SNX18, CFH, RPA3, ELP1, DRC4, TRAF7, MDFI, ART1, TSPAN1, INA, BLOC1S1, LMAN1L, TRIP6, PACSIN2, DEF8, MAN2A1, YTHDC2, ENOSF1, SCAMP3, COX5A, NOX1, CT47A5, SLC25A29, UBTF, EMP3, CNEP1R1, WNT3, RASA4, CSNK1D, PARS2, MBIP, SERPING1, RHOQ, LURAP1L, TRIM56, COX18, CHRNA2, P4HB, SMCO4, LGALS14, SUGP2, TRIM7, EFEMP2, BCKDHB, FAP, MAFA, SWI5, CT47A11, PLPPR4, PYCR2, DSTN, GIGYF1, SBDS, HNRNPUL2, SYT12, BCAS2, HNRNPAB, SIT1, BOK, CNOT8, DEFB132, SLC2A5, SLC9B1, MIOS, ENOPH1, RBBP4, MPHOSPH9, ADAMTS5, TBC1D10C, CHRM2, C2CD4C, AIP, CYP4B1, ZNF785, NR1D1, MAPK13, C1orf94, TMC6, TM4SF18, TFDP1, DDO, ZNF677, SIRT4, PCYOX1, CD9, SOX10, OCRL, C1D, RUNX2, CASTOR2, REEP5, TTLL10, TCN2, ANKRD13D, SH2D3A, DNAJB9, ZDHHC5, AMH, PPP2R2A, THAP3, CCDC185, TSACC, CDKL1, BRD1, MROH6, DDHD2, PRX, ZNF79, SET, RPRML, GSTK1, FAM163B, GDA, SRD5A1, PBXIP1, YBEY, UEVLD, TMPRSS5, TTC21B, TOMM40, CHCHD2, CHRFAM7A, FKBP8, SQSTM1, MMADHC, PRMT1, IRF2BP2, TESC, PLXND1, RPS9, ADGRG7, CD93, TMEM250, U2AF1, SLC16A7, MCOLN1, AACS, DONSON, LSM7, POU5F1, TMEM79, C1QTNF1, DEFB130A, PCSK4, TGM5, SPRY4, AGMAT, LRCH4, NDUFA10, KCNN3, PLBD2, FSD2, ZNF140, S100A7A, GTF2E1, TCTN1, SDS, RPL12, NFXL1, LRRC4C, EED, RPL37A, PNPLA8, SSMEM1, SH3BP5L, ZNF398, COL11A1, SPIRE2, FRZB, C12orf42, ASF1A, LRRC3, FAM43A, IDH3B, RPL7L1, HOXB6, NRBP2, SLC67A1, GDAP2, ACTL6A, SF3B3, SPDYE3, KPNA4, DSG4, PLPP7, BRF1, ALPK1, HIVEP2, MTARC1, CSTF2, VPS29, ATAD3C, S100A11, STXBP1, PURA, DNAJB8, GRIA1, KASH5, TAT, KRTAP19-5, FN3KRP, CPSF2, NDUFA13, RPL22, VRTN, SLC60A2, NUDT16L1, COL20A1, HCAR1, KIR3DL1, COX6B1, PHKA2, P2RY8, SLC67A2, NAALADL1, ABRAXAS2, LHFPL5, SPMIP8, TRIM62, ANKDD1A, FERMT3, CYTIP, PDXK, TRPV6, L3HYPDH, KIF1A, CTU2, PTGR3, SEPHS1, SLC43A3, NKD2, ZNF101, RFXAP, ITPRID1, RINL, DRAXIN, MKRN1, KLHL23, DUSP5, PTK6, BCKDK, PRPF38A, GATA2, JPH4, MIEF1, VPS33A, POLB, LRR1, SMAD7, GRINA, ZNF561, LIN52, SPMIP5, ANGPTL4, EXOC3, HEXA, MDH2, PLAC8L1, CAPG, GOLM1, IZUMO2, FAM229B, CLDN4, ENPP7, CELF6, ILF2, GPAT2, DOHH, OR10H1, HRH3, PRDX3, PNPO, SBNO2, APBA3, MRPS7, SESN2, FKBP4, ZNF69, LAMP1, CSRNP2, CHCHD4, PPP1R18, AZU1, PNLDC1, MAP3K12, ACTRT2, DUS3L, HGS, SMC4, NTSR1, GDF2, DCTN1, WDR38, RBM28, MMP25, CRELD2, IL33R, PROX1, PEX16, BIRC5, KRT12, NCBP2, CACTIN, HSD17B2, GTPBP1, NACA, CFAP46, ZNF37A, ZNHIT3, ALOX12, PABPN1, SCRT2, GCLC, TRNAU1AP, KLHDC3, SIGLEC5, POLR3K, CARD19, TIGAR, YKT6, VSTM5, LBX2, MICAL2, SLC25A40, CRYGD, KLB, PIP5KL1, PRAMEF12, LDLRAP1, ARHGAP33, PRELID3B, CATSPER1, MEP1B, AFAP1L1, LILRA4, TAF1B, LMOD2, E4F1, CTBP1, PRPF8, TMEM128, SCAMP4, MAPK3, ZDBF2, PRKAB1, PAH, SOD2, DRD4, B9D1, PRMT2IP, FMO1, MAPK8IP3, KCNMB4, SNRNP40, ABHD18, PSMA8, TMEM154, A4GALT, ILK, CHRNB1, SYT15, SULT1A3, UTY, KHDC4, NPAS1, CAND1, IQCF5, CNTFR, SLC22A1, CCNA1, IRAK1BP1, PSMD13, FOXS1, NRM, BAG6, ARRDC1, ZNF354C, NAGA, CA1, ITGB7, CDC50B, TEAD2, ZFP30, KCNMB2, MYL12A, SP1, LAX1, BBS7, FKBP10, CIAO3, C11orf68, OCIAD1, IKBIP, EVPL, GPIHBP1, EIF4A3, SLC38A8, TMEM74B, NDE1, ADISSP, CRABP2, OR6C3, RETN, PRXL2A, KMT2A, TMEM101, SGSM2, PLA1A, SLC45A1, UQCRH, MARVELD1, STX1A, SPOPL, KCNJ11, PPP2R5B, BRSK2, KIR3DL2, FAHD2A, OPN5, MTX2, RCHY1, USP20, MFNG, OBSL1, MUC5B, CDC50A, POLI, SOWAHC, FNBP1L, SEMA6D, KCNIP2, EFCAB8, NKIRAS1, CCL18, TMEM205, GJA4, RARS1, AQP6, FCER2, CPO, UPK3A, SLBP, PIN1, LEPROTL1, ALDH9A1, TRIQK, ARHGDIA, CST8, ACTB, APIP, DIRAS1, HINFP, GH1, CPE, CDH6, ABHD1, AZI2, MYL5, LGR5, ANXA2, CA11, GRPEL1, MAGOH, RPS19BP1, PHLDA1, TRIP10, PEX6, IRF2BPL, MYOD1, CARD6, AGO1, LCA5L, TNFRSF18, REPS1, PKN3, CCNE2, DCDC1, CD81, TMEM45A, PLAAT3, MYO1C, NHSL2, USP1, CT47A7, CENPO, C16orf90, TBR1, MRGPRX1, POU1F1, RBX1, FIMP1, OS9, GC, GARIN5B, TPD52L2, DVL1, DDX11, GSE1, SLC25A20, IL17RC, RHCG, ZKSCAN4, RAB5C, ZBTB6, LRRC27, POMC, SLCO6A1, IL1A, STAC3, RELL2, CFC1B, ANKRD10, CCNI2, SFT2D2, LILRB1, DDN, NOD1, IFTAP, EMG1, HS3ST6, UTP6, SLC16A6, PLGRKT, PARK7, MAF1, ATAT1, TUBA1A, EPHA2, TPPP, CLCN7, DCTD, ZNF43, ZNF77, XRCC2, SMIM24, AK9, DIPK1B, WDR76, CRLF1, RGR, KLF9, RTCA, ZNF526, LAMA4, EXOSC4, ITIH6, EIF2S3, MTRES1, HCAR3, DYRK3, MGAT4B, HSD11B2, TMEM203, NDST3, PLEKHG2, BRD3, TREM1, PRRT3, VPS9D1, KEAP1, SNRPA1, DEPDC1B, SRP68, TMPRSS11A, COQ9, ING4, ADGRG4, CD22, GOLGA3, CTDSP2, JAM3, PROK2, CHTF18, AKR1C2, LRRC8E, ALG5, SPON2, NSUN4, SERINC3, CPNE3, SNIP1, CHURC1, LRRC15, MYO1F, PPP1R11, GTPBP4, NELFA, NR1H2, LNX1, WNT9A, TICAM1, C6orf132, GRK6, ALG9, NOTCH1, KLHDC7B, HES4, PSD, DHRS7, OAS2, UBN1, LIMS1, RASSF7, HSF1, BCKDHA, CIMAP1D, SELL, HERPUD1, C14orf39, CDCA7, ARHGEF18, MRPL22, TEF, HIBADH, PLEKHF1, ZC4H2, DNAJB5, CETN1, ZNF319, CD84, PRRC2A, RBM18, SNRNP70, CDCA4, C4BPA, RHBDF2, GNL1, CFAP97D1, ZDHHC24, PLCXD3, TMPRSS9, CSRP1, CEBPB, FAN1, RXFP4, PLEKHG6, TRIM47, CBX1, ZDHHC19, TMC4, FBXW10, MAP2K3, PARP10, SIGLEC7, PRSS21, XRCC5, DARS1, LGALS13, RSPO1, LALBA, TCEA2, FATE1, OR2A7, ZNF518B, PGAP6, SYCP3, PGS1, TBCEL, UTS2, ZNF215, HMGN1, BAHCC1, RETREG2, EPHB3, IFT22, LIPN, SCAMP2, AIRE, FAM234A, ZFP2, OSGIN2, QTGAL, OR9G4, RNF34, SAG, SCN3A, COA4, CEP104, GJC2, YTHDF1, BCL2L1, ZNF835, NLRP9, MAGT1, LRRC8A, MGAT5B, SPRY1, RWDD1, RFX6, CATSPERZ, GBP5, IP6K1, MRPS2, OTC, PEX39, GEN1, GCNT3, CRKL, ELMOD1, CHIA, MSRB1, DPF1, PTGIR, LGALS2, MCHR1, LRRN4CL, FAM110A, RABEP2, RMDN3, OOSP2, CHRNA5, HCN2, ECH1, ETV4, POU2AF2, TMEM121, AKR1C1, ODF4, NECTIN3, ITGAL, MGLL, TSPAN19, GRIN1, SPINT3, TRIM72, YWHAZ, TRAIP, MAP3K8, ADCYAP1R1, PKDREJ, KRT38, EEF1G, STK40, ZMIZ2, RBM41, TSPAN10, KDM5D, TSLP, MAN2C1, PPM1F, THRSP, SOWAHA, PIF1, CREB3L4, NAA38, CISD3, PRAMEF10, POLG2, PRL, TRIM67, CALHM3, SLC9A5, KRTAP8-1, SYT7, CFAP68, CENPM, TMEM144, SNX15, C1QTNF6, COPS4, NDUFA11, SZT2, ZBTB18, CCDC74A, TESPA1, APOM, RAB3D, ZNF276, FKBP11, RPL23, GUCA1C, MCM2, TOMM7, NECTIN4, TRABD2A

Column: oncotarget-06-6535.pdf-4-Gene_symbol
Genes (10): ANG, ZGLP1, EREG, NOBOX, FIGLA, SOHLH2, HEXB, PAQR7, REC8, GDF9

Column: oncotarget-06-6535.pdf-6-AIM1
Genes (29): DGCR6L, BLCAP, GRB10, ZIM2, CDKN1C, DLGAP2, GLIS3, DDC, ATP10A, KCNQ1, CMKLR2, DNMT1, IGF2R, ANO1, SLC22A3, OSBPL5, SNRPN, INPP5F, ZNF597, PPP1R9A, MEST, NTM, ZFAT, TP73, UBE3A, MAGI2, PLAGL1, ZC3H12C, NLRP2

Column: oncotarget-06-6535.pdf-6-AIM1_1
Genes (29): SLC22A3, SNRPN, PLAGL1, UBE3A, MAGI2, NLRP2, LIN28B, KCNK9, ZFAT, GDAP1L1, IGF2R, GLIS3, ATP10A, CMKLR2, PPP1R9A, OSBPL5, RTL1, NTM, RB1, DLGAP2, CDKN1C, DDC, ANO1, ZC3H12C, ZIM2, MEST, GRB10, GNAS, KCNQ1

Column: oncotarget-06-6535.pdf-6-ANO1
Genes (20): RB1, ATP10A, GLIS3, KCNK9, KCNQ1, OSBPL5, NTM, IGF2R, DDC, LIN28B, TP73, ZDBF2, MAGI2, SLC67A1, INPP5F, ZFAT, DLGAP2, PPP1R9A, SLC22A3, NLRP2
